Paper: PMC11575089
Source: Rummagene, which extracts columns of genes from supplementary tables. Genes are given as human symbols even where the study used another organism, and not in the table's order.

Column: 40364_2024_Article_687.nxml-Table_1-Unnamed_0
Genes (13): SIRT2 SIRT3 HDAC7 HDAC3 SIRT6 SIRT7 HDAC2 HDAC8 SIRT4 HDAC5 SIRT5 HDAC9 HDAC10
